Source: Rummagene, which extracts columns of genes from supplementary tables. Genes are given as human symbols even where the study used another organism, and not in the table's order.

Genes (294): SVIP PARP16 UBXN8 BCL2L11 BCAP31 TMED2 LRRK2 ATF6B SULT1A4 PML BCL2L1 SIRT1 FBXO17 MBTPS2 ASNS CREB3L4 UBE2K UMOD EDEM1 RACK1 FBXO44 TMEM117 STT3B ITPR1 SCAMP5 CERT1 UBE2J1 FCGR2B CASP4 SEC31A PPP2R5B HYOU1 TMUB1 CALR3 NRBF2 CFTR CCDC47 RNF103 RNF139 ERMP1 TMEM33 DNAJB14 EXTL1 RHBDD2 FLOT1 TRIM25 USP13 BRSK2 UGGT2 PPP2CB MAGEA3 CREB3L1 PDIA3 GORASP2 NHLRC1 EIF2AK4 SELENOK UBXN4 THBS1 BFAR NCK1 TMBIM6 TBL2 HM13 TMUB2 PDIA4 BHLHA15 RNF5 TXNDC12 MAN1B1 SERP2 USP14 PDIA2 CREB3L3 UBE2G2 CCL2 MBTPS1 DNAJB2 PLA2G4B UBA5 RNF183 SRPRB CHAC1 ARFGAP1 CREBRF FKBP14 FICD TMTC3 TARDBP EDEM2 ATF4 PPP1R15A ATXN3 ATP2A2 MARCHF6 CAV1 UFC1 TSPYL2 BAK1 GSK3B UBXN6 BBC3 BAX PREB UFL1 HSP90B1 EEF2 DAB2IP EDEM3 TATDN2 DNAJB12 BCL2 DERL3 HSPA1A GFPT1 CXXC1 ATP2A3 OPA1 ERLIN2 VCP TRAF2 CEBPB GET4 GRINA XBP1 YOD1 SGTB PARK7 CALR EXTL3 P4HB SERINC3 ERO1A NPLOC4 JUN SGTA NFE2L2 ACADVL TMEM129 DDX3X FGF21 TMEM67 TMX1 DDRGK1 YIF1A SRPX TP53 RNFT1 UBQLN2 RNF121 UFD1 NR1H3 HDGF ZBTB17 PPP1R15B SRPRA VAPB AUP1 NCK2 UBXN1 PIGBOS1 ERP29 ECPAS UBQLN1 ATF6 ATF3 THBS4 APAF1 ERP27 TOR1A PIK3R2 SULT1A3 DERL1 AQP11 HERPUD1 TLN1 GOSR2 ERLIN1 ERN2 EIF2S1 RNF175 UFM1 STUB1 EXTL2 DNAJC10 CLGN MAP3K5 MYDGF MAN1A1 TMEM259 SHC1 CXCL8 CREB3 UBE4B CDK5RAP3 JKAMP FBXO2 PRKN MANF FOXRED2 GSK3A CTDSP2 USP25 CTH TMCO1 WFS1 PSMC6 RNF186 SEL1L2 LMNA FBXO6 SYVN1 EP300 CCND1 TNFRSF10B AGR2 PTPN2 SEC16A ERP44 IGFBP1 UBE4A BOK AMFR ERLEC1 DNAJB9 NIBAN1 SEL1L HERPUD2 NUPR1 COPS5 SEC61B TRIB3 ATP6V0D1 PDIA6 USP19 BAG6 PIK3R1 DNAJC3 NR1H2 FAF2 TTC23L AIFM1 RASGRF2 LPCAT3 CLU ALOX5 RNF185 ATP2A1 EIF2B5 ATG10 RCN3 EIF4G1 SELENOS ALOX15 ABCA7 DNAJC18 PDX1 PTPN1 UGGT1 DDIT3 DERL2 TRIM13 UBAC2 SESN2 ADD1 NCCRP1 SERP1 KDELR3 RASGRF1 RHBDD1 TMTC4 PDIA5 DNAJB11 EIF2AK3 ANKS4B SDF2L1 HSPA5 ANKZF1 CUL7 TPP1 WIPI1 DDX11 ERN1 CANX GET3 PMAIP1 POMT2 CREB3L2 KLHDC3 UBE2J2 FBXO27 SSR1 OS9 DCTN1
Column: Table1.xlsx-Sheet1-Supplementary_Table_1_295_unqiue_ER_stress-related_genes_obtained_from_MSigDB_v7_4
Caption: Click here for additional data file

Genes (98): FCGR2B MAP3K5 CLU STT3B TMEM129 RHBDD1 NHLRC1 GSK3B ACADVL LMNA PRKN SERP2 CUL7 AIFM1 CAV1 CDK5RAP3 YOD1 PLA2G4B POMT2 SEC16A CCND1 EIF2S1 BAK1 ALOX5 ERO1A PPP1R15A DDRGK1 NRBF2 TMEM259 UBE2J2 ERLIN1 ATP6V0D1 TRIM25 CASP4 USP19 EEF2 KLHDC3 VAPB SGTA RHBDD2 SDF2L1 PDIA6 NPLOC4 OPA1 DNAJB11 CXXC1 ARFGAP1 DNAJC18 AQP11 BRSK2 SULT1A4 SHC1 EDEM1 NCK1 TSPYL2 EIF4G1 BCL2L1 TNFRSF10B ALOX15 USP13 CXCL8 UBXN6 NFE2L2 CLGN PIK3R2 CREB3L1 FICD ERP29 SERP1 KDELR3 THBS1 DERL2 SCAMP5 NUPR1 WFS1 SESN2 PDX1 CEBPB BFAR OS9 TTC23L DNAJB2 FOXRED2 UBAC2 FKBP14 PML ANKZF1 CTH FBXO44 ERN2 MARCHF6 ATP2A3 PMAIP1 RNF139 EXTL3 FBXO6 HDGF NCCRP1
Column: Table1.xlsx-Sheet2-Supplementary_Table_2_99_risk_genes_to_survival_of_PC_patients_identified_by_univariate_Cox_proportional_hazards_regression_analysis
Caption: Click here for additional data file

Genes (56): CLU SCAMP5 BFAR DERL2 PML ATF6 PTPN2 CASP4 EIF4G1 SERP1 FICD GORASP2 RNF139 ERLIN1 SEC16A FBXO44 CEBPB TNFRSF10B CCND1 ATP2A3 NCK1 COPS5 DNAJB11 USP19 PREB MAP3K5 CDK5RAP3 CXXC1 TSPYL2 OPA1 NPLOC4 ERP29 UBE2K EIF2S1 SDF2L1 VAPB PLA2G4B TRIM25 ERO1A ADD1 PPP2R5B BCL2L1 TTC23L CLGN NCCRP1 RHBDD1 DNAJC18 PRKN MAN1A1 POMT2 UBAC2 ARFGAP1 ATP6V0D1 PMAIP1 TMEM129 ERP27
Column: Table1.xlsx-Sheet3-Supplementary_Table_3_56_prognosis-related_genes_identified_by_log_rank_test
Caption: Click here for additional data file

Paper: PMC10721979
